Gene lists read by software from the paper's tables and supplementary files (Rummagene). Names were converted to human gene symbols, whatever the organism studied; row order is not kept.

Genes (21): BCAN, CAMK2B, CKM, CNGB1, FGB, GFAP, GNB3, GRIK2, HMGA2, HOXB9, INA, KRT6B, KRT6C, MMP10, MMP3, RGS20, TERT, TMEM171, TRIM54, TSHR, TWIST1
Column: ott-11-3129.nxml--Gene
Caption: optimal subset was 44 (Figure 3A). The 44 selected feature genes were summarized in **Table 4**  Selected feature genes from the ceRNA networkALS2CR11SLC6A3PRMT8SH2D1BCAMK2ANRG1NRG2KCNA5SCN2BSOX5CCDC33RGS9BPRGS9KCNE1CXCR1KHDRBS2RGS6ASPARXRGACTN2GRIA1SLC6A4

Genes (22): ACTN2, ASPA, CAMK2A, CATSPERT, CCDC33, CXCR1, GRIA1, KCNA5, KCNE1, KHDRBS2, NRG1, NRG2, PRMT8, RGS6, RGS9, RGS9BP, RXRG, SCN2B, SH2D1B, SLC6A3, SLC6A4, SOX5
Column: ott-11-3129.nxml--Gene_1

Paper: PMC5975616
